Paper: PMC11598448
Gene lists read by software from the paper's tables and supplementary files (Rummagene). Names were converted to human gene symbols, whatever the organism studied; row order is not kept.

Column: fphar-15-1496664.nxml-TABLE_1-Gene
Genes (16): AKT1, ALDH1A1, BCL2, CD44, EGFR, EPCAM, ESR1, GAPDH, GSK3B, HIF1A, HSP90AA1, HSP90AB1, NANOG, SOX2, TERT, TP53

Column: fphar-15-1496664.nxml-TABLE_2-Target
Genes (10): AKT1, BCL2, EGFR, ESR1, GSK3B, HIF1A, HSP90AA1, HSP90AB1, TERT, TP53

Column: fphar-15-1496664.nxml-TABLE_3-Name
Genes (11): AKT1, BCL2, EGFR, ESR1, GSK3B, HIF1A, HSP90AA1, HSP90AB1, SERPINF2, TERT, TP53
